Gene lists read by software from the paper's tables and supplementary files (Rummagene). Names were converted to human gene symbols, whatever the organism studied; row order is not kept.

Genes (1368): A4GALT, AAGAB, AARS1, AARS2, AASS, ABAT, ABCA1, ABCA12, ABCB11, ABCB4, ABCB6, ABCB7, ABCC2, ABCC6, ABCC8, ABCD1, ABCD3, ABCD4, ABCG5, ABCG8, ABHD12, ABHD5, ACACA, ACACB, ACAD8, ACAD9, ACADM, ACADS, ACADSB, ACADVL, ACAT1, ACAT2, ACBD5, ACER3, ACO2, ACOX1, ACOX2, ACSF3, ACSL4, ACY1, ADA, ADA2, ADAR, ADARB1, ADAT3, ADCK2, ADK, ADSL, ADSS1, AFG2A, AFG3L2, AGA, AGK, AGL, AGMO, AGPAT2, AGPS, AGXT, AGXT2, AHCY, AICDA, AIFM1, AIMP1, AIMP2, AK1, AK2, AK7, AKR1C2, AKR1D1, AKT2, ALAD, ALAS2, ALB, ALDH18A1, ALDH1L2, ALDH3A2, ALDH4A1, ALDH5A1, ALDH6A1, ALDH7A1, ALDOA, ALDOB, ALG1, ALG11, ALG12, ALG13, ALG14, ALG2, ALG3, ALG5, ALG6, ALG8, ALG9, ALOX12B, ALOXE3, ALPI, ALPL, AMACR, AMN, AMPD1, AMPD2, AMPD3, AMT, ANGPTL3, ANPEP, AP1B1, AP1S1, AP1S2, AP2S1, AP3B1, AP3B2, AP3D1, AP4B1, AP4E1, AP4M1, AP4S1, AP5Z1, APOA1, APOA5, APOB, APOC2, APOC3, APOE, APOO, APPL1, APRT, AR, ARCN1, ARFGEF2, ARG1, ARSA, ARSB, ARSG, ASAH1, ASL, ASNS, ASPA, ASPNAT, ASS1, ATAD1, ATAD3A, ATG5, ATIC, ATP13A2, ATP5F1A, ATP5F1B, ATP5F1D, ATP5F1E, ATP5MK, ATP5PO, ATP6AP1, ATP6AP2, ATP6V0A2, ATP6V1A, ATP6V1E1, ATP7A, ATP7B, ATP8A2, ATP8B1, ATPAF2, AUH, B3GALNT2, B3GALT6, B3GAT3, B3GLCT, B4GALNT1, B4GALT1, B4GALT7, B4GAT1, BAAT, BBOX1, BCAP31, BCAT2, BCKDHA, BCKDHB, BCKDK, BCS1L, BLK, BLOC1S3, BLOC1S6, BLVRA, BMP6, BMS1, BOLA3, BPGM, BPNT2, BSCL2, BTD, C1GALT1C1, C1QBP, C2orf69, CA5A, CAD, CANT1, CARS1, CARS2, CAT, CBLIF, CBS, CCS, CD320, CEP89, CERS1, CERS2, CERS3, CERT1, CETP, CHAT, CHCHD10, CHCHD2, CHKB, CHRNE, CHST11, CHST14, CHST3, CHST6, CHSY1, CLCN2, CLN3, CLN5, CLN6, CLN8, CLPB, CLPP, CLPX, CLTC, CMPK2, CNDP1, COA3, COA5, COA6, COA7, COA8, COASY, COG1, COG2, COG4, COG5, COG6, COG7, COG8, COPA, COPB2, COQ2, COQ4, COQ5, COQ6, COQ7, COQ8A, COQ8B, COQ9, COX10, COX14, COX15, COX20, COX4I1, COX4I2, COX5A, COX6A1, COX6A2, COX6B1, COX7B, COX8A, COXFA4, CP, CPOX, CPS1, CPT1A, CPT1C, CPT2, CRAT, CRPPA, CSGALNACT1, CTH, CTNS, CTPS1, CTSA, CTSB, CTSC, CTSD, CTSF, CTSK, CUBN, CYB561, CYB5A, CYB5R3, CYC1, CYCS, CYP11A1, CYP11B1, CYP11B2, CYP17A1, CYP19A1, CYP21A2, CYP27A1, CYP2U1, CYP4F22, CYP51A1, CYP7A1, CYP7B1, D2HGDH, DALRD3, DARS1, DARS2, DBH, DBT, DCXR, DDC, DDHD1, DDHD2, DDOST, DEGS1, DGAT1, DGKE, DGUOK, DHCR24, DHCR7, DHDDS, DHFR, DHODH, DHTKD1, DIABLO, DKC1, DLAT, DLD, DLST, DMGDH, DNA2, DNAJC12, DNAJC19, DNAJC21, DNAJC5, DNAJC6, DNM1, DNM1L, DNM2, DOLK, DPAGT1, DPM1, DPM2, DPM3, DPYD, DPYS, DSE, DTNBP1, DTYMK, DUT, DYM, DYNC1H1, EARS2, EBP, ECHS1, EFL1, EHHADH, EIF6, ELAC2, ELOVL1, ELOVL4, ELOVL5, ELP1, ELP2, EMC1, EMG1, ENO3, ENPP1, ENTPD1, EOGT, EPG5, EPHX1, EPM2A, EPRS1, ERAL1, ESR1, ESR2, ETFA, ETFB, ETFDH, ETHE1, EXT1, EXT2, EXTL3, FA2H, FAAH2, FAH, FAM20B, FAR1, FARS2, FARSA, FARSB, FASTKD2, FBP1, FBXL4, FCSK, FDFT1, FDPS, FDX2, FDXR, FECH, FH, FIG4, FKRP, FKTN, FLAD1, FMO3, FOLR1, FOXRED1, FTCD, FTH1, FTL, FTSJ1, FUCA1, FUT8, FXN, G6PC1, G6PC3, G6PD, GAA, GABBR2, GABRA1, GABRA6, GABRB1, GABRB2, GABRB3, GABRD, GABRG2, GAD1, GALC, GALE, GALK1, GALM, GALNS, GALNT14, GALNT3, GALT, GAMT, GANAB, GARS1, GATA1, GATB, GATC, GATM, GBA1, GBA2, GBE1, GCDH, GCH1, GCK, GCLC, GCSH, GDAP1, GFER, GFM1, GFM2, GFPT1, GGCX, GGPS1, GGT1, GK, GLA, GLB1, GLDC, GLRA1, GLRB, GLRX5, GLS, GLUD1, GLUL, GLYCTK, GM2A, GMPPA, GMPPB, GNE, GNMT, GNPAT, GNPNAT1, GNPTAB, GNPTG, GNS, GON7, GORAB, GOSR2, GOT2, GPAA1, GPD1, GPHN, GPI, GPIHBP1, GPT2, GPX4, GRHPR, GRIA2, GRIA3, GRIA4, GRID2, GRIN1, GRIN2A, GRIN2B, GRIN2D, GRM1, GRM6, GRN, GSR, GSS, GSTZ1, GTPBP3, GUF1, GUSB, GYG1, GYG2, GYS1, GYS2, H6PD, HAAO, HACD1, HADH, HADHA, HADHB, HAL, HAMP, HAO1, HARS1, HARS2, HCCS, HCFC1, HEPHL1, HEXA, HEXB, HFE, HGD, HGSNAT, HIBADH, HIBCH, HJV, HK1, HLCS, HMBS, HMGCL, HMGCS2, HMOX1, HNF1A, HNF1B, HNF4A, HOGA1, HPD, HPGD, HPRT1, HPS1, HPS3, HPS4, HPS5, HPS6, HS6ST1, HS6ST2, HSD11B1, HSD11B2, HSD17B10, HSD17B3, HSD17B4, HSD3B2, HSD3B7, HSPA9, HSPD1, HSPE1, HTRA2, HYAL1, HYKK, IARS1, IARS2, IBA57, IDH1, IDH2, IDH3A, IDH3B, IDS, IDUA, IFIH1, IL1RAPL1, IMPDH1, INPP5E, INPP5K, INPPL1, INS, INSR, ISCA1, ISCA2, ISCU, ITPA, ITPR1, ITPR2, IVD, JAGN1, KARS1, KCNJ11, KCTD7, KDSR, KHK, KIF1A, KIF5A, KIF5C, KLF11, KMO, KYNU, L2HGDH, LACC1, LAGE3, LAMP2, LAP3, LARGE1, LARS1, LARS2, LBR, LCAT, LCT, LDHA, LDHB, LDHD, LDLR, LDLRAP1, LFNG, LIAS, LIPA, LIPC, LIPE, LIPH, LIPT1, LIPT2, LMAN1, LMBRD1, LMF1, LONP1, LPA, LPAR6, LPIN1, LPIN2, LPL, LRPPRC, LRRK2, LSS, LTC4S, LYRM4, LYRM7, LYST, MAGT1, MAN1B1, MAN2B1, MAN2B2, MANBA, MAOA, MAOB, MARS1, MARS2, MAT1A, MAT2A, MBOAT7, MBTPS1, MC2R, MCAT, MCCC1, MCCC2, MCEE, MCFD2, MCOLN1, MDH1, MDH2, MECR, MFF, MFN2, MFSD2A, MFSD8, MGAT2, MGME1, MICOS13, MICU1, MICU2, MIEF2, MIPEP, MLPH, MLYCD, MMAA, MMAB, MMACHC, MMADHC, MMUT, MOCOS, MOCS1, MOCS2, MOCS3, MOGS, MPC1, MPDU1, MPI, MPST, MPV17, MRAP, MRM2, MRPL12, MRPL24, MRPL3, MRPL44, MRPS14, MRPS16, MRPS2, MRPS22, MRPS23, MRPS25, MRPS28, MRPS34, MRPS7, MSMO1, MSTO1, MT-ATP6, MT-ATP8, MT-CO1, MT-CO2, MT-CO3, MT-CYB, MT-ND1, MT-ND2, MT-ND3, MT-ND4, MT-ND4L, MT-ND5, MT-ND6, MTAP, MTFMT, MTHFD1, MTHFR, MTHFS, MTM1, MTMR2, MTO1, MTPAP, MTR, MTRFR, MTRR, MTTP, MVD, MVK, MYO5A, NADK2, NADSYN1, NAGA, NAGLU, NAGS, NANS, NAPB, NARS1, NARS2, NAXD, NAXE, NBAS, NBEAL2, NDST1, NDUFA1, NDUFA10, NDUFA11, NDUFA12, NDUFA13, NDUFA2, NDUFA6, NDUFA8, NDUFA9, NDUFAF1, NDUFAF2, NDUFAF3, NDUFAF4, NDUFAF5, NDUFAF6, NDUFAF7, NDUFAF8, NDUFB10, NDUFB11, NDUFB3, NDUFB8, NDUFB9, NDUFC2, NDUFS1, NDUFS2, NDUFS3, NDUFS4, NDUFS6, NDUFS7, NDUFS8, NDUFV1, NDUFV2, NEU1, NEUROD1, NFE2L2, NFS1, NFU1, NGLY1, NHLRC1, NHP2, NME3, NMNAT1, NNT, NOP10, NPC1, NPC2, NPL, NPM1, NR1H4, NR3C1, NR3C2, NSDHL, NSUN2, NSUN3, NT5C3A, NT5E, NUBPL, NUDT15, NUP107, NUS1, OAS1, OAT, OCRL, ODC1, OGDH, OGT, OPA1, OPA3, OPLAH, OSGEP, OSTC, OTC, OXA1L, OXCT1, PAH, PAICS, PAM16, PANK2, PAPSS2, PARN, PARS2, PAX4, PC, PCBD1, PCCA, PCCB, PCK1, PCK2, PCSK1, PCSK9, PCYT1A, PCYT2, PDE12, PDHA1, PDHB, PDHX, PDK3, PDP1, PDPR, PDSS1, PDSS2, PDX1, PDXK, PDZK1IP1, PEPD, PET100, PET117, PEX1, PEX10, PEX11B, PEX12, PEX13, PEX14, PEX16, PEX19, PEX2, PEX26, PEX3, PEX5, PEX6, PEX7, PFKM, PGAM2, PGAP1, PGAP2, PGAP3, PGM1, PGM3, PGR, PHGDH, PHKA1, PHKA2, PHKB, PHKG2, PHYH, PHYKPL, PI4K2A, PI4KA, PIGA, PIGB, PIGC, PIGG, PIGH, PIGK, PIGL, PIGM, PIGN, PIGO, PIGP, PIGQ, PIGS, PIGT, PIGU, PIGV, PIGW, PIGY, PIK3C2A, PIK3CA, PIK3CD, PIK3CG, PIK3R1, PIK3R2, PIK3R5, PIKFYVE, PINK1, PIP5K1C, PISD, PITRM1, PKLR, PLA2G4A, PLA2G6, PLCB1, PLCB3, PLCB4, PLCD1, PLCE1, PLCG2, PLIN1, PLIN5, PLPBP, PMM2, PMPCA, PMPCB, PMVK, PNKD, PNP, PNPLA1, PNPLA2, PNPLA4, PNPLA6, PNPLA8, PNPO, PNPT1, POFUT1, POGLUT1, POLG, POLG2, POLR1A, POLR1B, POLR1C, POLR1D, POLR3A, POLR3B, POLR3H, POLRMT, POMGNT1, POMGNT2, POMK, POMT1, POMT2, POP1, POR, PPA2, PPCS, PPM1K, PPOX, PPT1, PRDX1, PRKAG2, PRKCSH, PRKN, PRODH, PRODH2, PRORP, PRPS1, PRRT2, PSAP, PSAT1, PSPH, PSTPIP1, PTCD3, PTDSS1, PTEN, PTRH2, PTS, PUS1, PUS3, PYCR1, PYCR2, PYGL, PYGM, QARS1, QDPR, QRSL1, RAB18, RAB23, RAB27A, RAB3GAP1, RAB3GAP2, RAB7A, RARS1, RARS2, RBCK1, RBM28, RBSN, RFT1, RFX6, RIC3, RMND1, RMP64, RNASEH1, RNASEH2A, RNASEH2B, RNASEH2C, RNASET2, RNF31, RPIA, RPL10, RPL11, RPL13, RPL15, RPL18, RPL21, RPL26, RPL27, RPL35, RPL35A, RPL5, RPS10, RPS15A, RPS17, RPS19, RPS20, RPS23, RPS24, RPS26, RPS27, RPS28, RPS29, RPS7, RPSA, RRM2B, RTN4IP1, RUBCN, RXYLT1, SACS, SAMHD1, SAR1B, SARDH, SARS1, SARS2, SAT1, SBDS, SBF1, SBF2, SC5D, SCARB1, SCARB2, SCO1, SCO2, SCP2, SCYL1, SCYL2, SDHA, SDHAF1, SDHAF2, SDHB, SDHC, SDHD, SDR9C7, SEC23A, SEC23B, SECISBP2, SELENBP1, SELENOI, SEPSECS, SERAC1, SFXN4, SGMS2, SGPL1, SGSH, SHMT2, SHPK, SI, SLC10A1, SLC10A2, SLC10A7, SLC11A2, SLC13A3, SLC13A5, SLC16A1, SLC17A5, SLC18A2, SLC19A1, SLC19A2, SLC19A3, SLC1A1, SLC1A2, SLC1A3, SLC1A4, SLC22A12, SLC22A5, SLC25A1, SLC25A10, SLC25A11, SLC25A12, SLC25A13, SLC25A15, SLC25A19, SLC25A20, SLC25A21, SLC25A22, SLC25A24, SLC25A26, SLC25A3, SLC25A32, SLC25A36, SLC25A38, SLC25A4, SLC25A42, SLC25A46, SLC26A1, SLC26A2, SLC27A4, SLC27A5, SLC28A1, SLC29A1, SLC29A3, SLC2A1, SLC2A10, SLC2A2, SLC2A9, SLC30A10, SLC30A2, SLC30A9, SLC31A1, SLC33A1, SLC35A1, SLC35A2, SLC35A3, SLC35C1, SLC35D1, SLC36A2, SLC37A4, SLC38A8, SLC39A13, SLC39A14, SLC39A4, SLC39A7, SLC39A8, SLC3A1, SLC40A1, SLC45A1, SLC46A1, SLC51A, SLC52A1, SLC52A2, SLC52A3, SLC5A1, SLC5A2, SLC5A6, SLC5A7, SLC6A1, SLC6A17, SLC6A19, SLC6A2, SLC6A20, SLC6A3, SLC6A5, SLC6A6, SLC6A8, SLC6A9, SLC7A14, SLC7A2, SLC7A3, SLC7A5, SLC7A7, SLC7A9, SLC9A7, SLCO1B1, SLCO1B3, SLCO2A1, SMPD1, SMPD4, SMS, SNAP25, SNAP29, SNX14, SORCS3, SORD, SPART, SPG11, SPG7, SPNS2, SPR, SPTLC1, SPTLC2, SQOR, SRD5A2, SRD5A3, SSBP1, SSR3, SSR4, ST3GAL3, ST3GAL5, STAP1, STAR, STAT2, STEAP3, STING1, STS, STT3A, STT3B, STX11, STX1B, STXBP1, STXBP2, SUCLA2, SUCLG1, SUGCT, SULT2B1, SUMF1, SUOX, SURF1, SV2A, SYN1, SYNJ1, SYT1, SYT14, SYT2, TACO1, TAF1A, TAFAZZIN, TALDO1, TANGO2, TARS1, TARS2, TAT, TBC1D24, TBK1, TBXAS1, TCN1, TCN2, TCOF1, TDO2, TECPR2, TECR, TF, TFAM, TFR2, TFRC, TH, THAP11, THG1L, TIMM22, TIMM50, TIMM8A, TIMMDC1, TK2, TKFC, TKT, TMEM126A, TMEM126B, TMEM165, TMEM70, TMLHE, TMPRSS6, TOMM70, TOP3A, TOR1A, TP53RK, TPI1, TPK1, TPMT, TPP1, TPRKB, TRAK1, TRAPPC11, TRAPPC12, TRAPPC2, TRAPPC2L, TRAPPC4, TRAPPC6B, TRAPPC9, TREH, TREX1, TRIP11, TRIT1, TRMT1, TRMT10A, TRMT10C, TRMT5, TRMU, TRNT1, TSEN15, TSEN2, TSEN34, TSEN54, TSFM, TSR2, TTC19, TTPA, TUFM, TUSC3, TWNK, TXN2, TXNRD2, TYMP, TYR, UBIAD1, UBTF, UCP2, UGCG, UGDH, UGP2, UGT1A1, UMPS, UNC13D, UNG, UPB1, UQCC2, UQCC3, UQCRB, UQCRC1, UQCRC2, UQCRFS1, UQCRQ, UROC1, UROD, UROS, VAC14, VAMP1, VAMP2, VAPB, VARS1, VARS2, VIPAS39, VKORC1, VLDLR, VMA12, VMA21, VMA22, VPS11, VPS13A, VPS13B, VPS13C, VPS13D, VPS16, VPS33A, VPS33B, VPS45, WARS1, WARS2, WDR4, WDR45, XDH, XPNPEP3, XYLT1, XYLT2, YARS1, YARS2, YME1L1, YRDC, ZFYVE26, ZNF143
Column: 13023_2026_4486_MOESM1_ESM.xlsx-Supplementary_Table_1-HGNC-harmonized_gene_lists_from_all_databases

Genes (127): ABCC8, ABCD1, ABCD4, ACAD9, ACAT1, AGA, AHCY, ALDH5A1, ALDH7A1, AMT, AP1S1, ARG1, ARSA, ASL, ASS1, ATP7A, ATP7B, BCKDHA, BCKDHB, BCKDK, BTD, CA5A, CAD, CBS, COQ5, COQ8A, CP, CPS1, CYP27A1, DBT, DDC, DHCR7, DHFR, DNAJC12, ECHS1, ETFA, ETFB, ETFDH, ETHE1, FARSB, FOLR1, FUCA1, GAMT, GATM, GCDH, GCH1, GLDC, GLUL, GOT2, GRIN1, GRIN2A, GRIN2B, GRIN2D, GUSB, HIBCH, HLCS, HMGCL, HMGCS2, IARS1, IDS, IDUA, IVD, LARS1, LMBRD1, MAN2B1, MARS1, MFSD8, MMAA, MMAB, MMACHC, MMADHC, MMUT, MOCS1, MT-CO1, MT-CO2, MT-CO3, MT-ND1, MT-ND4, MT-ND5, MT-ND6, MTHFR, MTHFS, MTR, MTRR, NAGS, NAXE, NFE2L2, NPC1, NPC2, OTC, PAH, PCCA, PCCB, PDHA1, PDP1, PHGDH, PIGA, PIGM, PIGO, PMM2, PNPO, PRPS1, PSAT1, PSPH, PTS, QDPR, SARS1, SLC18A2, SLC19A3, SLC25A12, SLC25A13, SLC25A15, SLC25A19, SLC2A1, SLC35A2, SLC35C1, SLC39A8, SLC46A1, SLC5A6, SLC6A8, SPR, TAT, TCN2, TH, TMLHE, TPK1, TPP1
Column: 13023_2026_4486_MOESM1_ESM.xlsx-Supplementary_Table_1-Unnamed_1

Genes (266): ABAT, ABCB11, ABCB4, ABCC8, ABCD1, ABCD4, ACAD9, ACADM, ACADVL, ACAT1, ADA, AGA, AGL, AGXT, AHCY, AK2, AKR1D1, AKT2, ALAD, ALAS2, ALDH5A1, ALDH7A1, ALDOB, ALG5, ALPL, AMN, AMT, AP1S1, APOA5, APOB, APOC2, APOE, APRT, ARG1, ARSA, ARSB, ASL, ASS1, ATAD1, ATP5F1B, ATP7A, ATP7B, ATP8B1, BAAT, BCKDHA, BCKDHB, BCKDK, BPGM, BTD, C2orf69, CA5A, CAD, CBLIF, CBS, CD320, COQ5, COQ6, COQ8A, CP, CPS1, CPT1A, CPT2, CTNS, CTPS1, CYP11B1, CYP17A1, CYP21A2, CYP27A1, DBT, DDC, DHCR7, DHFR, DLAT, DLD, DNAJC12, ECHS1, ETFA, ETFB, ETFDH, ETHE1, FAH, FARSB, FBP1, FOLR1, FUCA1, G6PC1, GAA, GALC, GALE, GALK1, GALNT3, GALT, GAMT, GATM, GBA1, GBE1, GCDH, GCH1, GCSH, GLA, GLDC, GLUD1, GLUL, GNE, GOT2, GPIHBP1, GRIN1, GRIN2A, GRIN2B, GRIN2D, GUSB, GYS2, HADHA, HADHB, HAMP, HIBCH, HJV, HLCS, HMBS, HMGCL, HMGCS2, HSD3B2, HSD3B7, IARS1, IDS, IDUA, INS, IVD, JAGN1, KCNJ11, LARS1, LCAT, LDLR, LDLRAP1, LMBRD1, LMF1, LPL, MAN2B1, MARS1, MC2R, MCCC1, MCCC2, MCEE, MFSD8, MMAA, MMAB, MMACHC, MMADHC, MMUT, MOCS1, MRAP, MTHFD1, MTHFR, MTHFS, MTR, MTRR, NAGS, NAXE, NFE2L2, NPC1, NPC2, NR1H4, NUP107, OAT, OTC, OXCT1, PAH, PCBD1, PCCA, PCCB, PDHA1, PDHB, PDHX, PDP1, PDXK, PGM1, PHGDH, PIGA, PIGM, PIGO, PIK3CG, PLPBP, PMM2, PNPO, PRPS1, PSAT1, PSPH, PTS, PYGM, QDPR, RBM28, RPL11, RPL15, RPL18, RPL26, RPL27, RPL35, RPL35A, RPL5, RPS10, RPS15A, RPS17, RPS19, RPS26, RPS27, RPS28, RPS29, RPS7, RRM2B, SAMHD1, SAR1B, SARS1, SEC23B, SI, SLC16A1, SLC18A2, SLC19A2, SLC19A3, SLC22A5, SLC25A12, SLC25A13, SLC25A15, SLC25A19, SLC25A20, SLC25A32, SLC25A36, SLC27A5, SLC2A1, SLC2A2, SLC30A10, SLC31A1, SLC35A2, SLC35C1, SLC37A4, SLC39A14, SLC39A4, SLC39A7, SLC39A8, SLC40A1, SLC46A1, SLC51A, SLC52A2, SLC52A3, SLC5A1, SLC5A6, SLC6A6, SLC6A8, SPR, STAR, TAT, TCN2, TF, TFR2, TH, TK2, TMLHE, TPK1, TPP1, TRMU, TSR2, TTPA, UMPS, UQCRC1, UROD, UROS, VPS16
Column: 13023_2026_4486_MOESM1_ESM.xlsx-Supplementary_Table_1-Unnamed_2

Genes (278): AASS, ABAT, ABCA1, ABCC2, ABCC8, ABCD1, ABHD5, ACAD8, ACADSB, ACAT1, ACD, ADA, AGA, AGL, AKR1D1, ALDH4A1, ALDH6A1, ALDOA, ALPL, AMPD1, ANKH, ANO5, AP2S1, APOA5, APOB, APOE, APRT, APTX, ARG1, ASAH1, ASL, ATM, ATN1, ATP7A, AUH, AVP, B3GALNT2, B4GALT1, B4GAT1, BCKDHA, BCKDHB, BCS1L, BSND, BTD, CAPN3, CASR, CBLIF, CBS, CDAN1, CHKB, CHST14, CLCNKB, CLN3, CLN6, COG1, COQ8A, CP, CPS1, CPT1A, CPT1B, CRAT, CRPPA, CTDSP2, CTH, CTNS, CTSA, CTSC, CUBN, CYP17A1, CYP27A1, D2HGDH, DAG1, DARS2, DBH, DBT, DDC, DGUOK, DHCR24, DHFR, DLD, DNA2, DNAJC19, DNAJC5, DOLK, DPM1, DPM2, DPM3, DPYD, DPYS, DYSF, ECM1, ENO3, ETFA, ETFB, ETFDH, ETHE1, FA2H, FBP1, FECH, FH, FKRP, FKTN, FOLR1, FTCD, FUCA1, FXN, G6PC1, GALK1, GAMT, GATA1, GATM, GBA1, GBE1, GCDH, GCH1, GCK, GGT1, GK, GLA, GLB1, GLUD1, GLUL, GLYCTK, GNA11, GNE, GNMT, GNPTAB, GSS, GYS2, HADH, HADHA, HAMP, HFE, HGD, HJV, HMBS, HMGCL, HPD, HPRT1, HSD17B10, HSD17B4, HSD3B7, IDUA, IGF1, IVD, KCNJ1, KRT5, KYNU, L2HGDH, LARGE1, LBR, LCAT, LDHA, LDHB, LIAS, LIPA, LIPC, LMF1, LMNA, LPIN1, LRPPRC, MAGED2, MAN1B1, MAN2B1, MANBA, MAT1A, MCCC1, MCCC2, MED12, MLYCD, MMACHC, MMADHC, MPI, MRPL44, MT-CO1, MT-CO3, MT-CYB, MT-ND1, MT-ND4, MT-ND4L, MT-ND5, MT-ND6, MTCH1, MTHFR, MTR, MTRR, MVK, MYH2, NAGA, NPC1, NPC2, NSDHL, OAT, OCRL, PAH, PCBD1, PFKM, PGM1, PHKA1, PHKA2, PHKB, PHKG2, PIGA, PIGM, PIGN, PIGT, PLA2G6, PNPO, POGLUT1, POLG, POLG2, POMGNT1, POMGNT2, POMK, POMT1, POMT2, PPT1, PRODH, PRPS1, PTS, PYGL, PYGM, QDPR, RET, RNASEH1, RPL11, RPL35A, RPL5, RPS10, RPS17, RPS19, RPS24, RPS26, RPS7, RRM2B, RXYLT1, SAR1B, SC5D, SERPINA1, SGCA, SGCG, SLC12A1, SLC12A3, SLC17A5, SLC19A3, SLC1A1, SLC25A1, SLC25A13, SLC25A20, SLC25A4, SLC2A1, SLC2A2, SLC35C1, SLC36A2, SLC37A4, SLC39A4, SLC5A1, SLC6A19, SLC6A20, SLC7A7, SPR, ST3GAL5, SUCLA2, SUGCT, SUMF1, TAFAZZIN, TDO2, TF, TFR2, TH, TK2, TOP3A, TTPA, TWNK, UGT1A1, UMOD, UROD, UROS
Column: 13023_2026_4486_MOESM1_ESM.xlsx-Supplementary_Table_1-Unnamed_3

Genes (1859): AARS1, AARS2, ABCA1, ABCA12, ABCA3, ABCA4, ABCB11, ABCB4, ABCC6, ABCC8, ABCC9, ABCD1, ABCD4, ABCG5, ABCG8, ACADM, ACADS, ACADVL, ACD, ACTA2, ACTB, ACTC1, ACTG1, ACTG2, ACTN2, ACVR1, ACVRL1, ADA, ADA2, ADAMTS10, ADAMTS17, ADAMTSL2, ADAMTSL4, ADAR, ADCY5, ADGRA3, ADGRV1, ADNP, AFG3L2, AGA, AGBL5, AGL, AGPAT2, AGRN, AGXT, AHDC1, AHI1, AIFM1, AIP, AIPL1, AKR1D1, AKT1, AKT3, ALAS2, ALDH18A1, ALDH5A1, ALDH7A1, ALDOB, ALG1, ALG11, ALG12, ALG13, ALG14, ALG2, ALG3, ALG5, ALG6, ALG8, ALG9, ALK, ALMS1, ALOX12B, ALOXE3, ALPK1, ALPK3, ALPL, ALS2, ALX4, AMACR, AMER1, AMT, ANAPC1, ANG, ANGPTL3, ANKH, ANKRD1, ANKRD11, ANKRD17, ANKRD26, ANKS6, ANO10, ANO3, ANO5, ANOS1, ANTXR2, ANXA11, AOPEP, AP1B1, AP1S1, AP3B1, AP3D1, AP4B1, AP4E1, AP4M1, AP4S1, AP5Z1, APC, APOB, APOE, APP, APPL1, APRT, APTX, AQP2, AQP4, AR, ARG1, ARHGAP11B, ARID1A, ARID1B, ARID2, ARL13B, ARL2BP, ARSA, ARSL, ASAH1, ASL, ASNS, ASPA, ASPM, ASS1, ASXL1, ASXL2, ASXL3, ATF6, ATL1, ATM, ATN1, ATP13A2, ATP1A2, ATP1A3, ATP2B4, ATP5MK, ATP5PO, ATP6V0A2, ATP6V0A4, ATP6V1B1, ATP7A, ATP7B, ATP8B1, ATRX, ATXN1, ATXN10, ATXN2, ATXN3, ATXN7, ATXN8, AVPR2, AXL, B3GLCT, B4GALT1, B9D1, B9D2, BAAT, BAG3, BAP1, BBIP1, BBS1, BBS10, BBS12, BBS2, BBS4, BBS5, BBS7, BBS9, BCKDHA, BCKDHB, BCL11A, BCS1L, BEAN1, BEST1, BGN, BICRA, BLK, BLM, BLOC1S3, BLOC1S5, BLOC1S6, BMPR1A, BMPR1B, BMPR2, BRAF, BRCA1, BRCA2, BRD4, BRIP1, BSCL2, BSND, BTD, BTK, C19orf12, C1R, C1S, C2CD3, C3, C9orf72, CA4, CA5A, CABP4, CACNA1A, CACNA1C, CACNA1F, CACNA1S, CACNA2D1, CACNB2, CALM1, CALM2, CALM3, CALR3, CAPN3, CASK, CASP10, CASP14, CASQ2, CASR, CATSPER2, CAV1, CAV3, CBS, CC2D2A, CCDC141, CCDC22, CCDC39, CCDC40, CCDC50, CCDC8, CCM2, CCN6, CCND2, CCNO, CD151, CD40LG, CD46, CDAN1, CDC73, CDH1, CDH23, CDIN1, CDK13, CDKL5, CDKN1B, CDKN1C, CDKN2A, CDON, CDR2, CEBPA, CEL, CENPF, CEP104, CEP120, CEP164, CEP290, CEP41, CEP83, CERKL, CERS3, CETP, CFAP221, CFAP298, CFAP300, CFAP410, CFAP418, CFAP54, CFAP57, CFAP74, CFB, CFH, CFHR1, CFHR3, CFHR4, CFHR5, CFI, CFTR, CHAT, CHCHD10, CHD2, CHD4, CHD7, CHD8, CHEK2, CHKB, CHM, CHMP2B, CHN1, CHRNA1, CHRNA2, CHRNA4, CHRNA7, CHRNB1, CHRNB2, CHRND, CHRNE, CHST14, CHST3, CIB2, CLCF1, CLCN1, CLCN2, CLCN4, CLCN5, CLCN7, CLDN14, CLDN2, CLIC2, CLN3, CLN5, CLN6, CLN8, CLPB, CLPP, CLRN1, CLTCL1, CLXN, CNBP, CNGA1, CNGA3, CNGB1, CNGB3, CNOT1, COA6, COASY, COCH, COG1, COG2, COG4, COG5, COG6, COG7, COG8, COL10A1, COL11A1, COL11A2, COL13A1, COL17A1, COL1A1, COL1A2, COL2A1, COL3A1, COL4A1, COL4A3, COL4A4, COL4A5, COL5A1, COL5A2, COL6A1, COL6A2, COL6A3, COL7A1, COL9A1, COL9A2, COL9A3, COLQ, COMP, COQ2, COQ4, COQ5, COQ6, COQ7, COQ8A, COQ8B, COQ9, COX10, COX15, COX4I1, COX7B, COX8A, COXFA4, CP, CPA1, CPLANE1, CPOX, CPS1, CPT1A, CPT1C, CPT2, CRB1, CREBBP, CRH, CRLF1, CRX, CSF1R, CSNK2A1, CSNK2B, CSPP1, CSRP3, CSTB, CTC1, CTCF, CTDP1, CTNNA1, CTNNB1, CTNS, CTR9, CTRC, CTSD, CTSF, CTSK, CUL3, CUL7, CYBA, CYBB, CYBC1, CYLD, CYP1B1, CYP21A2, CYP27A1, CYP4F22, CYP4V2, CYP7B1, DAB1, DAO, DAP3, DARS2, DBH, DBT, DCAF17, DCC, DCDC2, DCN, DCT, DCTN1, DCX, DDB2, DDC, DDHD1, DDOST, DDX11, DDX3X, DDX3Y, DDX41, DEPDC5, DES, DGKE, DGUOK, DHCR7, DHDDS, DHH, DHX37, DHX38, DIAPH1, DICER1, DISP1, DKC1, DLAT, DLD, DLG4, DLL1, DLL3, DMD, DMPK, DMRT1, DNAAF1, DNAAF11, DNAAF19, DNAAF2, DNAAF3, DNAAF4, DNAAF5, DNAAF6, DNAH1, DNAH10, DNAH11, DNAH5, DNAH7, DNAH9, DNAI1, DNAI2, DNAJB11, DNAJB13, DNAJB2, DNAJC21, DNAJC30, DNAJC5, DNAJC6, DNAL1, DNM1L, DNM2, DNMT1, DNMT3A, DNMT3B, DOK7, DOLK, DPAGT1, DPF2, DPM1, DPM2, DPM3, DRC1, DRC2, DRC4, DSC2, DSE, DSG2, DSP, DSPP, DST, DTHD1, DTNBP1, DUSP6, DVL1, DVL3, DYNC1H1, DYNC2H1, DYNC2LI1, DYRK1A, DYSF, EARS2, EBF3, EBP, ECHS1, ECM1, EDA, EDAR, EDARADD, EED, EEF2K, EFEMP2, EFL1, EFTUD2, EGR2, EHMT1, EIF2AK2, EIF2AK3, EIF2B1, EIF2B2, EIF2B3, EIF2B4, EIF2B5, EIF4A2, ELANE, ELN, ELOVL5, ELP1, EMC1, EMC10, EMD, ENG, ENPP1, ENTPD1, ENTREP1, EP300, EPB42, EPCAM, EPG5, EPHB4, EPM2A, EPOR, ERAL1, ERBB4, ERCC1, ERCC2, ERCC3, ERCC4, ERCC5, ERCC6, ERCC8, ERLIN2, ESCO2, ESPN, ESRRB, ETFA, ETFB, ETFDH, ETHE1, ETV6, EVC, EVC2, EXOC6B, EXOSC3, EXPH5, EXT1, EXT2, EYA1, EYA4, EYS, EZH2, F2, F5, F8, F9, FA2H, FAAP100, FAH, FAM111A, FAM111B, FAM161A, FAN1, FANCA, FANCB, FANCC, FANCD2, FANCE, FANCF, FANCG, FANCI, FANCL, FANCM, FARS2, FAS, FASLG, FASTKD2, FBLN5, FBN1, FBN2, FBP1, FBXL4, FBXO7, FBXW7, FDFT1, FECH, FERMT1, FEZF1, FGD4, FGF12, FGF14, FGF17, FGF23, FGF3, FGF8, FGFR1, FGFR2, FGFR3, FH, FHL1, FIG4, FKBP14, FKTN, FLCN, FLNA, FLNB, FLRT3, FLT4, FMO3, FMR1, FN1, FOLR1, FOXC2, FOXE3, FOXG1, FOXI1, FOXJ1, FOXL2, FOXP1, FOXP2, FOXP3, FOXRED1, FREM1, FRMD7, FSCN2, FTL, FUS, FXN, G6PC1, G6PC3, GAA, GALC, GALE, GALNS, GALNT3, GALT, GAMT, GAN, GANAB, GARS1, GAS2L2, GATA1, GATA6, GATM, GBA1, GBE1, GCDH, GCH1, GCK, GCSH, GDAP1, GDF6, GFAP, GFM1, GFM2, GFPT1, GGPS1, GGT1, GJA5, GJA8, GJB1, GJB2, GJB3, GJB6, GJC2, GK, GLA, GLB1, GLDC, GLI1, GLI2, GLI3, GLIS2, GLIS3, GLRA1, GLRB, GLUD1, GM2A, GMPPA, GMPPB, GNA11, GNAI1, GNAL, GNAO1, GNAS, GNAT2, GNB1, GNB4, GNB5, GNE, GNPTAB, GNPTG, GNRH1, GNRHR, GNS, GPC3, GPD1L, GPHN, GPR101, GPR143, GPRC5B, GPSM2, GRHL2, GRHPR, GRIA2, GRIN1, GRIN2A, GRIN2B, GRIN2D, GRN, GRXCR1, GSDME, GTF2I, GTF2IRD1, GTPBP3, GUCA1B, GUCY2D, GUSB, H1-4, H3-3A, H3-3B, HAAO, HADH, HADHA, HADHB, HAMP, HARS2, HBA1, HBA2, HBB, HBZ, HCCS, HCFC1, HCN4, HDAC8, HEATR3, HEPACAM, HES7, HEXA, HEXB, HFE, HGD, HGF, HGSNAT, HIBCH, HJV, HK1, HLA-DQA1, HLA-DQB1, HMBS, HMGA2, HNF1A, HNF1B, HNF4A, HNRNPA1, HNRNPA2B1, HNRNPH2, HNRNPK, HNRNPU, HOGA1, HOXA1, HOXA13, HPCA, HPDL, HPRT1, HPS1, HPS3, HPS4, HPS5, HPS6, HPSE2, HRAS, HS6ST1, HSD17B4, HSD3B7, HSPB1, HSPB8, HSPD1, HTRA1, HTRA2, HTT, HYAL2, HYCC1, HYDIN, IARS2, IDH3B, IDS, IDUA, IFIH1, IFT122, IFT140, IFT172, IFT27, IFT38, IFT43, IFT52, IFT74, IGF2, IGHMBP2, IKBKG, IL17RD, IL1RAPL1, IL2RG, IMPDH1, IMPG2, INPP5E, INPPL1, INS, INSR, INVS, IPO8, IQCB1, IRF2BPL, IRF6, ISCA1, ISCA2, ITGA6, ITGB4, ITPR1, IVD, JAG1, JAM2, JPH2, JPH3, JUP, KANSL1, KAT6B, KATNIP, KCNA1, KCNC1, KCNC3, KCND2, KCND3, KCNE1, KCNE2, KCNE3, KCNE5, KCNH2, KCNJ11, KCNJ13, KCNJ2, KCNJ5, KCNJ8, KCNK3, KCNK9, KCNQ1, KCNQ2, KCNQ3, KCNQ4, KCNT1, KCTD7, KDM3B, KDM6A, KDR, KGD4, KHDC3L, KIAA0586, KIAA1549, KIF12, KIF1A, KIF1B, KIF21A, KIF5A, KIF7, KISS1, KISS1R, KIZ, KL, KLF10, KLF11, KLF13, KLHL24, KLHL3, KLHL7, KMT2A, KMT2B, KMT2D, KMT2E, KPTN, KRAS, KRIT1, KRT14, KRT16, KRT17, KRT5, KRT6A, KRT6B, KRT6C, KYNU, L1CAM, L2HGDH, LAMA2, LAMA3, LAMB2, LAMB3, LAMC2, LAMP2, LARS2, LCA5, LDB3, LDLR, LDLRAP1, LFNG, LGI1, LHFPL5, LHX1, LIAS, LIMK1, LIPA, LIPN, LIPT1, LITAF, LMBRD1, LMNA, LMNB1, LMOD1, LMX1B, LONP1, LOX, LOXHD1, LPIN2, LPL, LRAT, LRIF1, LRIG2, LRMDA, LRP2, LRP4, LRPPRC, LRRC56, LRRK2, LRSAM1, LRTOMT, LSR, LTBP2, LTBP3, LTBP4, LYST, LZTFL1, LZTR1, MAD2L2, MAF, MAFB, MAGEL2, MAGT1, MAK, MAN1B1, MAN2B1, MAP2K1, MAP2K2, MAP3K1, MAPT, MARS1, MARVELD2, MAT2A, MATN3, MATR3, MAX, MBD5, MBTPS1, MCEE, MCIDAS, MCOLN1, MECP2, MECR, MED12, MED13L, MEF2C, MEFV, MEN1, MERTK, MESP2, MFAP5, MFF, MFN2, MFSD8, MGAT2, MICAL1, MID1, MKKS, MKS1, MLC1, MLH1, MMAA, MMAB, MMACHC, MMADHC, MMP2, MMUT, MN1, MNX1, MOBP, MOCS1, MOCS2, MOCS3, MOGS, MOSMO, MPC1, MPDU1, MPI, MPV17, MPZ, MRAS, MRPL3, MRPL39, MRPL49, MRPS34, MSH2, MSH6, MSX2, MT-ATP6, MT-CO1, MT-CO2, MT-CO3, MT-CYB, MT-ND1, MT-ND2, MT-ND3, MT-ND4, MT-ND4L, MT-ND5, MT-ND6, MTFMT, MTHFR, MTM1, MTMR2, MTO1, MTOR, MTR, MTRFR, MTRR, MTTP, MUC1, MUSK, MUTYH, MVK, MYBPC3, MYCN, MYH11, MYH14, MYH6, MYH7, MYH9, MYL2, MYL3, MYL9, MYLK, MYLK2, MYO15A, MYO1A, MYO3A, MYO5B, MYO6, MYO7A, MYO9A, MYOM1, MYORG, MYOZ2, MYPN, MYRF, NAA60, NADSYN1, NAF1, NAGLU, NAGS, NARS1, NARS2, NBN, NCF1, NCF2, NCF4, NDP, NDRG1, NDUFA1, NDUFA10, NDUFA12, NDUFA2, NDUFA9, NDUFAF2, NDUFAF5, NDUFAF6, NDUFB11, NDUFS1, NDUFS2, NDUFS3, NDUFS4, NDUFS7, NDUFS8, NDUFV1, NEFL, NEK1, NEK10, NEK2, NEK8, NEUROD1, NEXN, NF1, NF2, NFIA, NFIX, NGF, NGLY1, NHLRC1, NHP2, NIPA1, NIPAL4, NIPBL, NKX2-1, NKX2-2, NKX6-2, NLRP2, NLRP5, NLRP7, NME5, NME8, NMNAT1, NOP10, NOP56, NOTCH1, NOTCH2, NOTCH3, NPC1, NPC2, NPHP1, NPHP3, NPHP4, NPRL2, NPRL3, NR0B1, NR1H4, NR2E3, NR2F1, NR5A1, NRAS, NRL, NSD1, NSDHL, NSMF, NTHL1, NTN1, NTRK1, NYNRIN, NYX, OBSCN, OBSL1, OCA2, OCRL, ODAD1, ODAD2, ODAD3, ODAD4, ODC1, OFD1, OGFRL1, OPA3, OPTN, OTC, OTOA, OTOF, OTUD7A, OTX2, P2RX2, PABPN1, PACS1, PADI6, PAFAH1B1, PAH, PALB2, PANK2, PARK7, PARN, PAX2, PAX3, PAX4, PAX6, PC, PCARE, PCCA, PCCB, PCDH15, PCNT, PCSK9, PDCD10, PDCL3, PDE6A, PDE6B, PDE6C, PDE6D, PDE6G, PDE6H, PDGFB, PDGFRB, PDHA1, PDHB, PDHX, PDK3, PDLIM3, PDP1, PDSS1, PDSS2, PDX1, PDZD9, PEPD, PET100, PEX1, PEX10, PEX11B, PEX12, PEX13, PEX14, PEX16, PEX19, PEX2, PEX26, PEX3, PEX5, PEX6, PEX7, PFN1, PGM1, PGM3, PHEX, PHGDH, PHKA1, PHKA2, PHKB, PHKG2, PHOX2A, PHOX2B, PHYH, PI4KA, PIGN, PIK3CA, PIK3CD, PIK3R1, PIK3R2, PINK1, PJVK, PKD1, PKD2, PKHD1, PKP2, PLA2G6, PLAG1, PLAGL1, PLEC, PLN, PLOD1, PLP1, PLPBP, PMM2, PMP2, PMP22, PMS2, PNKD, PNKP, PNPLA1, PNPLA6, PNPO, POC1B, POGZ, POLG, POLH, POLR1B, POLR1C, POLR1D, POLR3A, POLR3B, POLR3E, POMGNT1, POR, PORCN, POT1, POU3F4, POU4F3, PPOX, PPP1R12A, PPP2R1A, PPP2R2B, PPP2R5D, PPT1, PRCD, PRDM12, PREPL, PRF1, PRICKLE1, PRKACA, PRKACB, PRKAR1A, PRKCG, PRKG1, PRKN, PRKRA, PRNP, PROK2, PROKR2, PROM1, PROP1, PRORP, PRPF3, PRPF31, PRPF6, PRPF8, PRPH2, PRPS1, PRRT2, PRSS1, PRX, PSAT1, PSEN1, PSEN2, PSPH, PTCH1, PTEN, PTF1A, PTH1R, PTPN11, PTPRQ, PTS, PURA, PYGL, PYGM, RAB18, RAB32, RAB39B, RAB3GAP1, RAB3GAP2, RAB7A, RAD21, RAD51, RAD51C, RAF1, RAI1, RANGRF, RAPSN, RASA1, RASA2, RB1, RBM20, RBM8A, RBP3, RD3, RDH12, RDX, RECQL4, REEP1, REEP2, RELN, REN, RERE, REST, RET, RETREG1, RFC1, RFT1, RFWD3, RFX6, RGR, RHO, RIPPLY2, RIT1, RLBP1, RMND1, RNASEH2A, RNASEH2B, RNASEH2C, ROM1, ROR2, RP1, RP2, RP9, RPA1, RPE65, RPGR, RPGRIP1, RPGRIP1L, RPL11, RPL15, RPL18, RPL26, RPL27, RPL31, RPL35, RPL35A, RPL5, RPS10, RPS15A, RPS17, RPS19, RPS24, RPS26, RPS27, RPS28, RPS29, RPS6KA3, RPS7, RRAS2, RRM2B, RS1, RSPH1, RSPH3, RSPH4A, RSPH9, RTEL1, RTN2, RUNX1, RUNX2, RYR1, RYR2, SACS, SAG, SALL1, SALL4, SAMD9, SAMD9L, SAMHD1, SAR1B, SATB2, SBDS, SBF2, SC5D, SCAPER, SCARB2, SCFD1, SCLT1, SCN10A, SCN11A, SCN1A, SCN1B, SCN2B, SCN3A, SCN3B, SCN4A, SCN5A, SCN8A, SCN9A, SCO2, SDCCAG8, SDHA, SDHAF2, SDHB, SDHC, SDHD, SDR42E2, SDR9C7, SEMA3A, SEMA3E, SEMA4A, SERAC1, SERPINA1, SERPINE1, SETBP1, SETD1B, SETD2, SETX, SFTPA1, SFTPA2, SFTPC, SGCD, SGCE, SGPL1, SGSH, SH2D1A, SH3BP2, SH3TC2, SHANK3, SHH, SHOX, SIL1, SIX1, SIX3, SKI, SKIC2, SKIC3, SLC12A5, SLC12A6, SLC16A1, SLC16A2, SLC17A5, SLC17A8, SLC19A1, SLC19A2, SLC19A3, SLC20A2, SLC22A5, SLC24A5, SLC25A1, SLC25A13, SLC25A15, SLC25A19, SLC25A20, SLC25A24, SLC26A2, SLC26A4, SLC26A5, SLC27A4, SLC2A1, SLC2A10, SLC2A2, SLC30A10, SLC33A1, SLC35A1, SLC35A2, SLC35C1, SLC37A4, SLC39A14, SLC39A8, SLC3A1, SLC45A2, SLC46A1, SLC4A1, SLC52A1, SLC52A2, SLC52A3, SLC5A7, SLC6A1, SLC6A3, SLC6A5, SLC6A8, SLC7A14, SLC7A7, SLC7A9, SLC9A6, SLCO1B1, SLCO1B3, SLMAP, SLX4, SMAD2, SMAD3, SMAD4, SMAD9, SMARCA2, SMARCA4, SMARCAL1, SMARCB1, SMARCC2, SMARCD1, SMARCE1, SMC1A, SMC3, SMCHD1, SMN1, SMN2, SMO, SMPD1, SMPX, SMS, SNAP25, SNCA, SNRNP200, SOD1, SON, SOST, SOX10, SOX11, SOX2, SOX3, SOX4, SOX8, SOX9, SP110, SPAG1, SPART, SPAST, SPATA7, SPEF2, SPG11, SPG7, SPINK1, SPP2, SPR, SPRED1, SPRY4, SPTBN2, SPTBN4, SPTLC1, SQSTM1, SRA1, SRCAP, SRD5A3, SRP54, SRY, SSR4, ST3GAL5, STAC3, STAG2, STAMBP, STAT3, STIL, STK11, STK36, STRC, STT3A, STT3B, STX11, STX16, STX1B, STXBP1, STXBP2, SUCLA2, SUCLG1, SUFU, SULT2B1, SUMF1, SUN1, SUN2, SUOX, SURF1, SYNE1, SYNE2, SYNE4, SYNGAP1, SYNJ1, SYT2, TAC3, TACO1, TACR3, TAF1, TAF15, TAF8, TAFAZZIN, TANGO2, TARDBP, TAT, TBC1D20, TBC1D24, TBCK, TBK1, TBP, TBX1, TBX4, TBX5, TBX6, TCAP, TCF4, TCIRG1, TCOF1, TCTN1, TCTN2, TCTN3, TDP1, TECPR2, TECRL, TECTA, TEK, TERT, TET2, TET3, TFAP2A, TFAP2B, TFR2, TGFB1, TGFB2, TGFB3, TGFBR1, TGFBR2, TGIF1, TGM1, TH, THAP1, THAP11, THBD, THOC6, TIMM8A, TINF2, TJP2, TK2, TMC1, TMEM107, TMEM127, TMEM138, TMEM165, TMEM216, TMEM231, TMEM237, TMEM43, TMEM67, TMIE, TMPO, TMPRSS3, TNFAIP3, TNFRSF1A, TNNC1, TNNI3, TNNT2, TNXB, TOPORS, TOR1A, TP53, TP63, TP73, TPK1, TPM1, TPP1, TPRN, TRAPPC2, TRDN, TREM2, TREX1, TRIM28, TRIM32, TRIM63, TRIO, TRIOBP, TRMU, TRNT1, TRPM1, TRPM3, TRPM4, TRPS1, TRPV4, TRPV6, TSC1, TSC2, TSEN54, TSR2, TTBK2, TTC12, TTC19, TTC21B, TTC8, TTN, TTPA, TTR, TUBA1A, TUBA4A, TUBB, TUBB2A, TUBB2B, TUBB3, TUBB4A, TUBB4B, TUBG1, TULP1, TUSC3, TWIST1, TWNK, TXNL4A, TYMP, TYR, TYROBP, TYRP1, UBA1, UBE2T, UBE3A, UBE3B, UBQLN2, UBR1, UCP2, UMOD, UNC13A, UNC13D, UNC80, UQCRC2, UQCRQ, UROD, UROS, USB1, USH1C, USH1G, USH2A, USP53, USP7, USP8, USP9Y, VAPB, VCL, VCP, VHL, VLDLR, VPS13A, VPS13B, VPS13C, VPS13D, VPS16, VPS35, VTN, VWA3A, VWF, WAC, WARS2, WAS, WASHC5, WDPCP, WDR11, WDR19, WDR26, WDR35, WDR45, WDR45B, WDR62, WDR72, WFS1, WHRN, WNK1, WNK4, WNT10A, WNT5A, WRAP53, WRN, WT1, XIAP, XK, XPA, XPC, XPR1, XRCC2, YARS1, YIF1B, YY1, ZAP70, ZBTB20, ZCCHC8, ZEB2, ZFHX2, ZFHX3, ZFP57, ZFYVE26, ZIC2, ZMYND10, ZNF143, ZNF408, ZNF423, ZNF462, ZNF513
Column: 13023_2026_4486_MOESM1_ESM.xlsx-Supplementary_Table_1-Unnamed_4

Paper: PMC13637345 (part 1 of 2)
